Paper: PMC12112545
Source: Rummagene, which extracts columns of genes from supplementary tables. Genes are given as human symbols even where the study used another organism, and not in the table's order.

Column: ijms-26-04685.nxml-Table_A1-Symbol
Genes (30): SLCO2B1 FECH COX10 ALAS2 HMBS ALAD BLVRB FLVCR1 ABCC1 BLVRA APOA1 ABCG2 GSTA1 PPOX APOL1 ABCC2 CPOX ALAS1 UGT1A4 ALB UROS UGT1A1 AMBP FABP1 HMOX1 SLCO1B3 COX15 HMOX2 UROD SLCO1B1

Column: ijms-26-04685.nxml-Table_A1-Unnamed_3
Genes (27): BMP2K ALDH6A1 ANK1 JCHAIN ABCB6 BCAM LRP1 BSG ARHGEF12 BTG2 ADIPOR1 ASNS ACSL6 ATG4A ADD2 ARL2BP ACKR1 AQP3 ADD1 ALDH1L1 AHSP BACH1 ACP5 BPGM ATP6V0A1 AGPAT4 BNIP3L

Column: ijms-26-04685.nxml-Table_A1-Unnamed_4
Genes (29): BTRC CCDC28A CCND3 CDR2 CA1 CTSE EIF2AK1 ENDOD1 CAT CTNS CTSB EPB41 CIRSR DCAF10 ERMAP DCAF11 ELL2 CLIC2 CDC27 CA2 CLCN3 CAST EPOR DCUN1D1 DAAM1 EPB42 C3 E2F2 DMTN

Column: ijms-26-04685.nxml-Table_A1-Unnamed_5
Genes (29): HBD GAPVD1 GYPB FBXO34 HTRA2 HAGH H1-0 GCLM GCLC GYPA FBXO7 GMPS HEBP1 HBZ FOXJ2 H4C3 HDGF HBQ1 GDE1 GYPE GATA1 FN3K EZH1 GLRX5 FOXO3 FBXO9 FTCD HTATIP2 GYPC

Column: ijms-26-04685.nxml-Table_A1-Unnamed_6
Genes (30): LMO2 MARCHF8 IGSF3 KDM7A LPIN2 MOSPD1 NEK7 LAMP2 MPP1 NARF KLF1 MOCOS MINPP1 MXI1 MGST3 MARK3 LRP10 MBOAT2 MFHAS1 MYL4 KAT2B ICAM4 KHNYN MARCHF2 KLF3 MAP2K3 KEL ISCA1 NCOA4 MKRN1

Column: ijms-26-04685.nxml-Table_A1-Unnamed_7
Genes (30): RNF123 P4HA2 RAP1GAP NR3C1 RNF19A PC PICALM PSMD9 NFE2L1 RAD23A RHCE SDCBP NUDT4 OPTN PDZK1IP1 PPP2R5B RBM5 RHD RIOK3 RBM38 NNT SEC14L1 RHAG PGLS OSBP2 NFE2 RCL1 PIGQ RANBP10 PRDX2

Column: ijms-26-04685.nxml-Table_A1-Unnamed_8
Genes (30): SLC6A8 SNCA TFRC SLC6A9 SMOX SLC11A2 TMEM9B SLC7A11 TENT5C SLC25A38 TMCC2 SLC2A1 TNS1 SLC30A10 SLC25A37 TNRC6B TOP1 TFDP2 TAL1 TCEA1 SYNJ1 SLC4A1 SLC10A3 SIDT2 SLC30A1 SLC66A2 SPTA1 SPTB SLC22A4 SELENBP1

Column: ijms-26-04685.nxml-Table_A1-Unnamed_9
Genes (13): USP15 UCP2 TSPO2 UBAC1 VEZF1 XK TRIM10 YPEL5 TRIM58 XPO7 TSPAN5 TYR TRAK2

Column: ijms-26-04685.nxml-Table_A2-Gene
Genes (49): DCUN1D1 APOL1 AQP3 LRP10 SLC7A11 GLRX5 CDC27 SLC10A3 SLCO2B1 SLC6A8 RBM5 KLF3 ABCC1 CLCN3 SLC2A1 BCAM SELENBP1 TAL1 GMPS FABP1 DMTN KAT2B SMOX ARL2BP HDGF NNT RAD23A GATA1 GCLM CCDC28A EZH1 GCLC BTG2 TENT5C ACP5 BSG FBXO9 HTATIP2 MGST3 JCHAIN HMBS EIF2AK1 SLCO1B3 MAP2K3 ABCC2 PPOX CAT ACKR1 NFE2
